Paper: PMC5288874
Source: Rummagene, which extracts columns of genes from supplementary tables. Genes are given as human symbols even where the study used another organism, and not in the table's order.

Column: 12860_2017_Article_128.nxml--Gene_marker
Genes (8): THY1, BGLAP, NT5E, TCEAL1, SPP1, PTPRC, LPL, NGFR
